Source: Rummagene, which extracts columns of genes from supplementary tables. Genes are given as human symbols even where the study used another organism, and not in the table's order.

Genes (12): GAPDH, IL18, NLRP3, P2RX1, P2RX2, P2RX3, P2RX4, P2RX5, P2RX6, P2RX7, PANX1, TXNIP
Column: jin-2025-0017-0001-548603.nxml-Table_2-Primer

Genes (20): CARD11, CASP1, GSDMD, IL18, IL18RAP, IL1B, IL1RAP, MALT1, MEFV, NLRP3, P2RX1, P2RX2, P2RX3, P2RX4, P2RX5, P2RX6, P2RX7, PANX1, PYCARD, TXNIP
Column: Supplementary_material-Suppl.7-s7.xls-string_interactions-Figure_4A; Supplementary_material-Suppl.7-s7.xls-string_interactions-Unnamed_1; Supplementary_material-Suppl.7-s7.xls-CYTOHUBA-Figure_4A

Paper: PMC12659644
